Gene lists read by software from the paper's tables and supplementary files (Rummagene). Names were converted to human gene symbols, whatever the organism studied; row order is not kept.

Genes (34): KIF3A, ATM, SPIN4, DHCR24, RNF122, SLC25A35, KNL1, RRAGC, PSIP1, BTN3A1, RAB33A, CABCOCO1, TMEM164, ROGDI, SLC25A45, MYO3A, ADCY7, PRIM1, PBK, ZNF83, DDB2, ZNF257, S1PR1, GRK2, TERT, TRERF1, GTF2A1, ARHGAP12, SELL, TET1, KIF11, MYO1G, HBEGF, RORC
Column: BLOOD_BLD-2023-022455-mmc1.pdf-13----

Genes (28): SIK1, CH25H, RRAD, PER1, ARC, RILPL2, JUND, ZFP69, TRAF3, GFOD1, ECE1, NEU1, ETV1, RLN3, PMAIP1, PTGER4, EMP3, SH2B3, MXD1, MAP3K8, PLK3, NPTX2, GBP5, MPZL3, DEPP1, RAB38, LGALS1, F3
Column: BLOOD_BLD-2023-022455-mmc1.pdf-35----

Genes (32): IL10RA, GPRIN3, FLT1, HDC, EFHD2, ARL5B, UBXN8, COL6A3, KIF3B, CHGB, RPS6KA6, CGA, RUBCNL, DKK1, EGR4, ACSL1, MAOB, VAMP1, CLSTN3, SACM1L, BTLA, PPP1R16B, SRGN, SGPP2, TBC1D20, TGFB2, RHBDD2, LGALS12, TMPRSS3, CEMIP2, IER5L, IKZF3
Column: BLOOD_BLD-2023-022455-mmc1.pdf-37----

Paper: PMC11143533
